Paper: PMC9889923
Gene lists read by software from the paper's tables and supplementary files (Rummagene). Names were converted to human gene symbols, whatever the organism studied; row order is not kept.

Column: fimmu-14-1109147.nxml--Potential_Biomarker
Caption: underline their potential as biomarkers for diagnosis, disease activity reflection and therapeutic effect evaluation (**Table 1**)  Chemokines and chemokine receptors with potential for BD laboratory biomarkersChemokinesCXCL8CXCL10CXCL1CCL4CCL2CCL3Chemokine receptorCXCR3CCR5CXCR2
Genes (9): CCL2, CCL3, CCL4, CCR5, CXCL1, CXCL10, CXCL8, CXCR2, CXCR3
